Source: Rummagene, which extracts columns of genes from supplementary tables. Genes are given as human symbols even where the study used another organism, and not in the table's order.

Genes (10): CALCB CRH IL6 NGF OPRM1 PENK PNOC POMC TNF TRPV1
Column: bat033.nxml--Symbol
Caption: of proteins in the curated data and not simply those proteins synonymous between species. **Table 9**  Top 10 homologues appearing in our manually curated dataNGFOPRM1POMCTRPV1CALCBPENKIL6CRHTNFPNOC

Paper: PMC3662864
